Source: Rummagene, which extracts columns of genes from supplementary tables. Genes are given as human symbols even where the study used another organism, and not in the table's order.

Genes (30): AGRN, CELF5, CELSR3, CFAP161, CILP2, CRACDL, CRYBG2, DMRTA2, GFI1, GRHL2, H3C12, KCNH4, LACTBL1, MYO10, N4BP3, NDRG2, NEFH, NSD1, NTSR2, PPP1R36, PRDM14, RAB31, SHROOM4, TBX20, TBX4, TRIM9, UHRF1, ZIC2, ZMIZ1, ZNF454
Column: 13105_2024_1045_MOESM1_ESM.pdf-53-Unnamed_0

Genes (32): C1QTNF4, DOCK1, EPHX3, FBLN2, FGF19, GFI1, GJA3, GRID2IP, HPCAL4, IQSEC1, KCNB2, KCNH2, LMTK3, LRRK1, MCIDAS, PAK1, PLPPR2, POU3F1, PTGR3, RALGPS1, RGS20, SBSPON, SORCS3, SPAG6, SPINT2, STOX2, TLX2, TSPAN33, TSPYL5, VIPR2, ZAR1, ZIC1
Column: 13105_2024_1045_MOESM1_ESM.pdf-54-SHISAL2A

Genes (36): ACTN2, ALX3, ARHGAP23, ASCL2, ATG9B, BNC1, CCDC177, CDYL, CPLX1, CYP2A13, FAIM2, FAM174B, FAM184B, FAM228A, FBLN2, FBN1, FSCN1, HMGA1, IKZF1, MIXL1, MYO10, OR2I1, PLA2G7, RBM24, REM2, RHCG, RNH1, SH3PXD2A, SLC35G2, SRD5A2, TBX4, TNFAIP2, VASH1, VSTM2B, ZIC5, ZIK1
Column: 13105_2024_1045_MOESM1_ESM.pdf-55-Unnamed_0

Genes (29): AMER2, B3GAT2, BNC1, CABYR, CRACDL, CYP24A1, CYP2U1, ECEL1, ELAPOR2, FOXE3, GSN, INA, LRAT, MAJIN, MAP6D1, NPTX2, PAQR8, PCSK1, RBMS1, RPS6KA2, SIX3, SLC17A7, SLC5A2, SP5, TRH, TRIL, TRIM71, TUBB2B, ZIC1
Column: 13105_2024_1045_MOESM1_ESM.pdf-56-Unnamed_0

Genes (32): ALDH3A1, ANK1, ASPNAT, CHST10, CHST2, CNGA3, COL2A1, COMP, DMRTA2, EPB41L3, EVX1, FAM110A, FAM181B, FBRSL1, FOXI3, KDM4B, L1TD1, LYPD3, NBPF8, NSUN7, PACS2, PTPRN2, PXDN, RCN3, RUNX3, SACK1F, SEPTIN9, SGPP2, SIX6, SPINT2, TIAM2, TRIL
Column: 13105_2024_1045_MOESM1_ESM.pdf-57-Unnamed_0

Genes (37): ADAMTS20, BTN1A1, DKK3, ESPN, FSD1, FUZ, GBX2, GPR83, GRM6, IL17REL, KCNA6, KCNQ1, LAYN, NOVA2, NTM, OPA3, OPRD1, OR2I1, PCDH8, PHOX2A, PIP5K1C, PYGO1, SEMA6C, SLC6A5, SLCO4C1, SPINT2, SPOCK2, ST8SIA5, TBX1, TLX2, TUBB2B, VWA3B, WNT2B, ZC3HAV1L, ZNF14, ZNF354C, ZNF648
Column: 13105_2024_1045_MOESM1_ESM.pdf-58-SOX30

Genes (41): ANKMY1, ARMCX4, BNC1, C12orf56, CABYR, CACNG7, CACNG8, CELF5, CFAP73, COMP, COX6B2, CPLX2, DLX5, DUOXA2, GSC2, HMX2, HS3ST1, IKZF1, KCNC1, KCNQ4, KRTCAP3, MLF1, NPR3, NPY1R, ONECUT1, P4HA3, PAX6, PBX4, PPP2R5C, RCN1, RGS22, RIMS2, SDK1, SKOR2, ST8SIA6, SYT6, TMEM130, TRIL, TRIM58, UGT8, UTS2R
Column: 13105_2024_1045_MOESM1_ESM.pdf-59-GATA3_GATA3_AS1

Genes (36): ACTN2, ANKRD63, ARL5C, ASCL4, B3GALT4, BCAN, BCAT1, BMP4, CLDN11, CLDN5, COL18A1, COL2A1, CTHRC1, DLX5, FOXC1, GMDS, GRHL2, GULP1, LMO1, MAFA, MYOD1, NEFM, NOX5, OLIG1, PHF21B, PLEKHO1, PPP1R14A, SCARF2, SEPTIN9, SIX2, SIX6, SKOR1, SNAI1, YBEY, ZIC3, ZSCAN1
Column: 13105_2024_1045_MOESM1_ESM.pdf-60-SRF

Genes (32): ACTN3, ASCL2, ASPNAT, CELF6, CYB5R2, DLEC1, EGR2, EYA4, GPX7, LRRC32, LYPD3, M1AP, NDRG2, NFIC, P2RY1, PRDM8, RASAL3, SATB2, SCN4B, SIPA1, SLC6A20, SNCA, SOX11, SPINT2, STK33, TRIM58, TRIM9, VGLL2, VIPR2, WNK2, WNT9B, ZIC5
Column: 13105_2024_1045_MOESM1_ESM.pdf-61-Unnamed_0

Genes (35): AKR1B1, ALOX12, ANKRD13B, B4GALNT1, BCAN, CA3, CDKL2, CNIH3, CNTNAP1, EPHA10, FGF19, FZD1, GJA3, GMDS, H4C6, HSPA12B, INA, IRF4, KCNK9, KRTCAP3, MAST1, MCF2L2, MLF1, MOB3B, NEUROD2, NRSN2, OTX1, PIP5KL1, PKD2L2, POU3F1, SNAI1, SUSD4, TBX15, UCP1, WIF1
Column: 13105_2024_1045_MOESM1_ESM.pdf-62-VIPR2

Genes (35): ANKRD34B, C1QL2, CAPG, CDKN1C, CELF6, CLDN5, CRHR2, CTHRC1, DUOX2, EN2, GDNF, GLB1L3, HPDL, IGDCC3, ILDR2, MAN2B1, MSX1, MTHFD2, NR2E1, NXPE3, PLPPR3, PRAF2, PRRT1, RAB34, RASSF1, SIM1, SLC13A5, SLC7A14, SOX3, SOX9, TBX15, TRIL, TTBK1, ZNF154, ZNF83
Column: 13105_2024_1045_MOESM1_ESM.pdf-63-GSE1

Genes (33): ADRB3, AFAP1, AMER2, ARHGEF33, ASCL2, BEST4, BHLHA15, CDK5R1, FAM171A2, GALNTL6, ISYNA1, LVRN, MCOLN2, NPR3, NRP2, OBSL1, ODAD3, OPA3, OR2I1, PRDM8, PRSS50, PTPRN2, RAB1B, SCAND3, SKOR1, SLCO4C1, ST8SIA3, TACC2, TFAP2B, TRIL, TRIP10, TSPYL5, VSTM2A
Column: 13105_2024_1045_MOESM1_ESM.pdf-64-SPACA6

Genes (30): CHST14, CHST2, CRYGD, CYP2U1, DCLK2, DUOXA2, EPHX4, FBN1, FSCN1, GPR143, GPR150, HOXD9, LAMA1, LHX9, MAL, MEIOC, MGA, MIXL1, MYCBPAP, NPR3, OR2I1, PITX1, PPP1R14A, SATB2, SLC35D3, ZBTB8B, ZNF274, ZNF473, ZNF814, ZSCAN18
Column: 13105_2024_1045_MOESM1_ESM.pdf-65-WNT1

Genes (32): ADAM32, ADAMTS10, ARHGEF10, CDKN1C, CLXN, CYP26B1, CYS1, DLX1, DMRTA2, ECE1, EYA4, GJA3, INA, KRT7, L1TD1, MAPK15, MATK, NID2, NRIP3, PACSIN1, PISD, PITX1, PITX3, PLXND1, PYGO1, RASL12, SNAI1, SPAG6, TCF24, TRIM2, TRIM58, USP44
Column: 13105_2024_1045_MOESM1_ESM.pdf-66-INSC

Genes (32): CDX1, CLIP4, CMTM3, COL16A1, CPLX2, DPY19L2, ELF4, FOXB1, FZD7, INSC, KL, KLRG2, MARCHF11, MYADM, NEFH, NEFM, NOTO, OTX1, PCSK1, PLEKHO1, PPP1R36, RASGEF1A, RASL11B, RGS22, RNF212, RUNX2, SDK1, SLC26A5, SLC35F4, SSTR1, THBS4, ZMYND10
Column: 13105_2024_1045_MOESM1_ESM.pdf-67-GJB6

Genes (33): ACTA1, AKR1E2, APBB2, CELF2, COL9A2, CPNE9, DRD2, DRD5, FAM237B, FAT4, FLNC, FOXI3, GFRA3, HDGFL3, KLF1, KRABD3, LIN28B, MEF2B, NEFH, PLAAT5, PRDM8, PRKCZ, PTH2R, SIX3, SLC10A4, SPRED3, TBX15, TRIM71, VIPR2, WNT3A, ZC3HAV1L, ZFP64, ZSCAN30
Column: 13105_2024_1045_MOESM1_ESM.pdf-68-DRD4

Genes (36): ANKMY1, BEND4, BNC1, C1QL3, C2CD4D, CACNA2D2, CCDC177, DAB2IP, ECT2L, GABRA4, GALNT3, GRHL2, H3C8, HES6, HK1, MAPK15, NHLH2, NHSL3, NR2E1, POU4F2, PRELID3A, PRRT1, SATB2, SHISA3, SLC35D3, SNAP91, SPAG6, STX2, TACC2, TBX15, TBX2, TMIE, TNFRSF10C, VASH1, WIF1, WNT2B
Column: 13105_2024_1045_MOESM1_ESM.pdf-69-NKX2_1_NKX2_1_AS1

Genes (30): ACTL6B, ADAM8, ADD2, ARHGEF25, BEND4, BOLL, C2CD4D, CDH23, CDKL2, CLEC2L, CRHR2, CYB5R2, EMILIN2, FGF19, FOXE1, FZD1, HOXA11, HOXD8, KCNC4, MDGA1, MIXL1, NRP2, NRXN2, NYAP1, PRELID3A, SOX1, SSH2, TBX4, TMEM269, VANGL2
Column: 13105_2024_1045_MOESM1_ESM.pdf-70-CCNJ

Genes (33): BCL2, BMP2, CCDC181, CDYL, DES, EFNB2, EMILIN2, EPHX3, FBLL1, FBRSL1, FOXI3, FSTL4, GAL3ST3, GFI1, GRID2IP, H3C12, IRX4, METAP1D, MGA, PLAAT1, POMC, RGS22, SKOR1, TACSTD2, TBX15, TFAP2E, TLX1, TMEM106A, TNR, TRIL, ZFP82, ZIC2, ZNF565
Column: 13105_2024_1045_MOESM1_ESM.pdf-71-NKX6_2

Genes (33): ANKRD34B, CACNG8, CAMKV, CLDN10, COL25A1, DEGS2, DMRTA2, FBN2, FGF8, FGFR3, FOXC1, FOXG1, GRHL2, HOXA9, ILDR2, JCAD, LPAR5, LRRK1, NQO1, PTGDR, PTH2R, PXDN, RASSF10, SLC25A36, SNRPF, SYN1, TACC2, TBX15, TLX1, VIPR2, VWF, ZDHHC21, ZNF251
Column: 13105_2024_1045_MOESM1_ESM.pdf-72-CDCP1

Genes (31): AMN, B4GALNT1, BCAN, BHLHA9, CLIP4, CLMB, CNIH3, COL23A1, DLGAP1, FBLL1, FBRSL1, GJA3, HDGFL3, ISL2, MAST1, MCOLN2, NEDD4L, OTX1, PRKCZ, RALYL, RASSF1, SHROOM4, STAP2, TAL1, TLX1, TLX3, TRIB2, VAX1, ZNF578, ZSCAN1, ZSCAN18
Column: 13105_2024_1045_MOESM1_ESM.pdf-73-Unnamed_0

Genes (31): ADAM32, ANKMY1, ASNS, B3GNT7, CD38, CD8A, CPLX2, DHDH, DSC3, FSD1, FZD8, GABRA4, GALR3, GNB4, KCNA3, KCNC2, MMP9, NBPF8, NFATC4, NPY, OR2I1, PYGO1, PYY, RASSF10, SLC12A8, SLC15A3, TACC2, TBX4, TLX3, TNFRSF10C, ZFP82
Column: 13105_2024_1045_MOESM1_ESM.pdf-74-ACSF2_CHAD

Genes (31): ATP2B4, B3GALT4, B4GALNT3, C12orf42, CA4, CABYR, CACNA2D2, CDKL2, CELSR3, CXXC5, DNM3, FAR1, FUT1, GALC, HOXA9, IRAK3, LRRC43, MMD2, MYO10, NPR1, PCDH17, PISD, RUNX3, TBX21, TBX4, TM6SF1, TRIM58, VWA2, WIF1, ZC3HAV1L, ZDHHC19
Column: 13105_2024_1045_MOESM1_ESM.pdf-75-UTS2R

Genes (35): BNC1, CILP2, COMP, CYP4X1, DMRTA2, DYSF, ELANE, FRZB, GSC2, GSX1, HAPLN4, HMX3, HOXA9, INAFM1, IRX3, ISL2, KCNB1, KCNE5, KLRG2, MYBPC1, OSR2, PGLYRP2, PITX1, PTPN18, SLC13A5, SPAG6, SPATA32, TBX20, TWIST1, VAX1, XKR6, ZIC4, ZNF274, ZNF875, ZPBP2
Column: 13105_2024_1045_MOESM1_ESM.pdf-76-EPHX3

Genes (31): ACTL6B, AGAP1, APLP1, BDNF, CELF2, CFAP161, CHGA, CLCN1, DLX5, FGF19, FLCN, FOXI3, HOXA9, HOXC12, ILDR2, KCNA7, KCNJ12, LRP5, LRRC43, LTK, N4BP3, NEFM, OPA3, PIK3R5, PRRT1, PTCH1, SIM1, SLC8A2, SNX31, SYNGR3, TLX3
Column: 13105_2024_1045_MOESM1_ESM.pdf-77-DNM3

Genes (34): AHDC1, ATP4A, BNC1, C1QL3, CDH3, CELSR1, CFAP73, CILP2, CLCN1, COL7A1, EFNB2, FEZF1, GMDS, HS6ST3, KCNH3, LTK, MBOAT2, MCF2L2, NCR3LG1, OTX1, PCDH8, PLTP, PRKAR1B, PTPRN2, RASL12, SIM1, SLC6A5, STAB2, TBR1, TBX15, TFAP2B, TRIM67, ZDBF2, ZNF573
Column: 13105_2024_1045_MOESM1_ESM.pdf-78-TIAM1_AP000251_1

Genes (11): CNTNAP1, HENMT1, IKZF1, INSM2, ISLR2, MTHFD2, PIK3R3, PITX3, SCRT1, SKOR1, SPRED3
Column: 13105_2024_1045_MOESM1_ESM.pdf-79-POU3F1

Genes (39): BDH1, BST1, C1QL1, C8orf58, CATSPERG, CAVIN1, CHST2, DLEC1, DLGAP3, DLX4, DRD4, ELFN2, FABP5, GSC, HID1, HK1, HMGA1, INSM1, IRF4, LDHB, LRRC34, NPR3, NSUN7, NTRK2, PLXND1, PPP2R5C, PRDM2, RET, RUNX3, SH3YL1, STARD13, STK33, TAMALIN, TCF24, THAP4, TRIM72, VASH2, YBEY, ZNF83
Column: 13105_2024_1045_MOESM1_ESM.pdf-80-Gene_name

Genes (37): AKR1B1, ASIC3, BEND6, C8orf58, CDKL2, CELSR3, CPEB1, CRHR2, CYP26A1, DNM3, FUT1, FZD9, GALNT12, GAREM2, GSTM2, HDAC7, HK1, INSC, KCNA3, LPAR2, NMUR1, NRG2, NRXN2, OPN5, PHF21B, RAB3D, RGS17, SH3PXD2A, SHISA3, SIX3, SLC35F1, SLC4A11, TBX2, TCF24, TDRD1, TLX3, VASH2
Column: 13105_2024_1045_MOESM1_ESM.pdf-81-CAMTA1

Genes (44): BNIP3, CDKL2, CELSR3, CLCN1, CYTH2, EIF4E3, FAR1, FOXI3, GPR63, GSTM2, GSTP1, H3C7, H3C8, HTR6, LDHB, LIPE, LTBP4, MACROD1, MAP6, MBOAT2, MREG, MYADM, MYCBPAP, MYL11, NRIP3, NXPE3, NYAP1, PRDM14, PRKCB, PROCA1, QSOX1, RASGEF1A, SCN3B, SEPTIN9, SH3YL1, SLC6A2, SNCB, SPACA6, SUSD4, TM6SF1, UCP2, USP44, VASH2, VIM
Column: 13105_2024_1045_MOESM1_ESM.pdf-82-SECTM1

Genes (37): ABCG5, ADAM8, ADRA1B, ALDH3A1, ANKRD63, ATP2B4, CAMK2B, CYBA, DKK3, EFNB2, EPHA4, FAR1, FSCN1, HK1, KLHDC7B, LAYN, LPAR2, LRRN1, NFKBID, NHSL3, NQO1, NR2E1, PARP15, PLAAT5, PROM1, RNH1, SCRN1, SEPTIN9, SMIM43, TBX15, TBX18, THEMIS2, UCP2, VASH2, VIPR2, WTIP, ZNF43
Column: 13105_2024_1045_MOESM1_ESM.pdf-83-ZNF6_7

Genes (32): ACTG1, CES4A, CRACDL, DAB2IP, DNM3, EFNB2, ERG, GALNT14, GALNT3, GSTP1, H2BC9, HEYL, IDUA, IRF4, KATNAL2, LRRC32, MSH2, MYADM, NHSL3, PACSIN1, PRDM2, RAB3D, RADIL, RASSF1, SEPTIN9, SLC6A2, SPAG6, TRABD, TRIL, VASH2, ZBBX, ZNF391
Column: 13105_2024_1045_MOESM1_ESM.pdf-84-KCNH2

Genes (36): ALX3, ARHGAP31, ARL1, ASPNAT, BAALC, CDK5R1, CFAP92, CHRNB4, CLDN6, CNIH2, CORO2B, CXCL12, DCDC2, DGKZ, DNM3, DRD4, FAIM2, GSTM2, H2AC25, IRF4, MAST3, MYADM, NQO1, NXPE3, PITX1, RUNX3, SEPTIN9, SIX4, SLX1A, STK3, STK32C, TBXT, TFAP2E, THAP4, UNKL, USP4
Column: 13105_2024_1045_MOESM1_ESM.pdf-85-PACSIN1

Genes (38): ARL9, CDYL, CHST2, CMTM3, COL2A1, DAW1, DCDC2, GALR3, GMDS, GREM1, HDAC9, HENMT1, IKZF1, INSM2, KCNQ1, MAST3, MBOAT2, MDGA1, MTHFD2, NXPE3, OVOL1, PAQR8, PFKP, PPP1R36, PRR18, PYCR1, RAB39A, RASIP1, SLC16A3, SLC25A36, SLC35D3, SMIM43, SMPD3, SPMIP8, TM6SF1, TRIL, TSPAN9, ZNF132
Column: 13105_2024_1045_MOESM1_ESM.pdf-86-MAP1B

Genes (29): AGRN, ALX3, AP3B2, ASCL2, CCSER1, CELF6, CHST2, CLDN6, CMTM3, DOCK2, FAM43A, GJA4, GNAS, HK1, HPCA, LDHB, LRRN1, MCOLN2, MTHFD2, MYADM, PLAAT5, PPM1N, RASGRF1, SPOCK2, SUSD4, SYNM, TBX21, UCP2, VASH2
Column: 13105_2024_1045_MOESM1_ESM.pdf-87-MTHFD2

Genes (35): BMP8A, CDK5R1, CDKL2, CELF2, CELSR3, CHST2, CPNE7, CYP26A1, DCDC2, EFNB2, FAM43A, FBN1, FRAS1, FUZ, GREM1, HDAC7, IRF4, KHDC1, LPAR2, MACROD1, MEX3B, NXPE3, PPP1R16B, RND2, SCRT1, SHISAL2A, SNX32, SPHK2, SPINT2, ST8SIA1, SYNM, TAL1, THAP4, UST, ZNF518B
Column: 13105_2024_1045_MOESM1_ESM.pdf-88-OTX1

Genes (35): ABR, ARL4C, CACNA1D, CELSR3, COL2A1, DLEC1, DLX5, DSE, DYDC2, GJA3, HPDL, IGSF22, KCNA3, KCNC4, KIF5C, LRRN1, MAP6, MAP6D1, NCR3LG1, NPR3, PAK1, PAX6, PBX4, PPP1R36, PRELID3A, PTPN18, SLC6A7, TRH, ULBP1, VWA3B, YAE1, ZBTB46, ZNF141, ZNF439, ZNF496
Column: 13105_2024_1045_MOESM1_ESM.pdf-89-EFNA5

Genes (31): AKR1B1, AMPD3, C12orf42, CYB561, DLG4, DRD4, EPHX4, FAM78A, FCHSD1, FSD1, HID1, INSM1, KCNK12, KCNQ4, LGALS3, MTHFD2, NID2, ONECUT1, PAX5, PIK3R5, PITX3, RIPK3, RNF135, RXRA, SLC35D3, SLC35F1, SPACA6, TOX2, TRIB2, ULBP1, ZDBF2
Column: 13105_2024_1045_MOESM1_ESM.pdf-90-VASH1

Genes (36): ADAMTS13, ADCY4, BCL2, CALY, CD72, CDKL2, CNR1, CREB3L1, EMILIN2, EOMES, F12, FBLL1, GNAS, GPRIN2, H3C7, HACD4, HIF3A, HK1, HMX3, INSM2, KIF5C, NPR1, PAX5, PAX6, PFKP, PITX3, PROCA1, RXRA, SLC16A3, SLFN11, SOX3, STK32C, TBC1D3, TRIL, WNT1, ZC3HAV1L
Column: 13105_2024_1045_MOESM1_ESM.pdf-91-AMIGO3_GMPPB_RNF123

Genes (40): ANKLE1, AQP5, ASPNAT, ATP2B4, CCDC61, CD34, CD38, FCHSD1, FOXD2, GPR156, H3C7, HOXA9, IDUA, LDLRAD2, MAP1B, MIXL1, MTHFD2, MYO15B, NCR3LG1, NOTUM, NPBWR1, NRG2, OR2I1, PAX6, PHF21B, PRELID3A, SARM1, SECTM1, SEPTIN9, SPINT2, SYNGAP1, TCF24, TNFRSF19, TRIL, TRIM67, TSC22D1, TSPAN33, TXNRD1, VASH2, ZNF846
Column: 13105_2024_1045_MOESM1_ESM.pdf-92-PRR12

Genes (34): ADCY4, AKR1B1, CELF6, CGAS, CHST1, CHST2, COL2A1, CXCL12, DKK3, DNAJA4, FUT2, INSM2, IRF4, ISM2, LFNG, MAFA, MELTF, MTHFD2, NCR3LG1, PAK1, PPP1R36, RNF135, SALL3, SEPTIN9, SHISAL2A, SNX32, SPECC1, SPINT2, SPMAP2L, TBX1, TMEM143, TNFRSF19, WNT9A, ZFP3
Column: 13105_2024_1045_MOESM1_ESM.pdf-93-FABP5

Genes (39): CCDC177, CELSR3, CLDN5, CRYBG2, DOCK1, EVI5L, FAIM2, FAM174B, FGF19, GFI1, GJA3, GRID2IP, HPCAL4, IKZF1, INA, KCNB2, KCNH2, KCNH4, LRRC34, MAP9, MATK, MCIDAS, N4BP3, NHSL3, OR2I1, PAK1, PLA2G7, PPP1R36, RALGPS1, RGS2, SHISAL2A, SPINT2, TLX2, TSPAN33, TSPYL5, VASH1, VIPR2, ZIC1, ZMIZ1
Column: 13105_2024_1045_MOESM1_ESM.pdf-94-LAPAR2

Genes (35): ALDH3A1, ALX3, ANK1, CHST2, CYP2U1, FBRSL1, FSD1, FUZ, GSN, HMGA1, LYPD3, MAP6D1, NOVA2, PAQR8, PYGO1, RBM24, RBMS1, RCN3, RUNX3, SEMA6C, SEPTIN9, SH3PXD2A, SP5, SPINT2, SPOCK2, TIAM2, TRH, TRIM71, TUBB2B, VSTM2B, VWA3B, WNT2B, ZC3HAV1L, ZNF14, ZNF354C
Column: 13105_2024_1045_MOESM1_ESM.pdf-95-CPLX1

Genes (38): ANKRD13B, CDKL2, CFAP73, COL18A1, COL2A1, DLEC1, EGR2, GJA3, GMDS, GPX7, IKZF1, INA, IRF4, LRRC32, MLF1, MOB3B, NEUROD2, NFIC, OLIG1, ONECUT1, OPN5, PHF21B, PIP5KL1, PLEKHO1, PPP2R5C, PRDM8, SCARF2, SCN4B, SEPTIN9, SNAI1, SNCA, SPINT2, ST8SIA6, TRIL, UGT8, VIPR2, WIF1, YBEY
Column: 13105_2024_1045_MOESM1_ESM.pdf-96-KCNQ4

Genes (39): BEST4, CDK5R1, CHST14, CLIP4, CRHR2, CYP26B1, CYP2U1, CYS1, DPY19L2, ECE1, FBN1, FSCN1, GJB6, GLB1L3, HSPA12B, INA, ISYNA1, KLRG2, MAL, MATK, MCOLN2, MGA, MIXL1, MTHFD2, NPR3, NRP2, NXPE3, OTX1, PISD, PLXND1, PRDM8, RAB1B, RASSF1, SLC35D3, SNAI1, SPACA6, SUSD4, TRIM2, ZNF83
Column: 13105_2024_1045_MOESM1_ESM.pdf-97-HIST1H4F

Genes (38): APBB2, C1QL3, CACNA2D2, CDH23, CDKL2, CLIP4, CMTM3, CRHR2, EMILIN2, FLNC, FOXE1, FOXI3, GALNT3, KCNC4, MIXL1, MYADM, NHLH2, NHSL3, NYAP1, PLAAT5, PPP1R36, PRDM8, PRELID3A, PRKCZ, RASL11B, SHISA3, SLC26A5, SLC35D3, SPAG6, SSH2, TACC2, TRIM71, VANGL2, VASH1, WIF1, WNT2B, ZC3HAV1L, ZFP64
Column: 13105_2024_1045_MOESM1_ESM.pdf-98-PLEKHO1

Genes (34): AMN, ASNS, BCL2, CAMKV, CDYL, CLIP4, CLMB, CNIH3, FBLL1, FBRSL1, FOXI3, GJA3, GNB4, GRID2IP, HDGFL3, LRRK1, MCOLN2, MGA, NEDD4L, NQO1, OTX1, POMC, PRKCZ, PYY, RASSF1, SLC25A36, STAP2, TACC2, TAL1, TBX15, TLX1, TRIB2, ZDHHC21, ZFP82
Column: 13105_2024_1045_MOESM1_ESM.pdf-99-TFAP2E

Genes (31): ATP2B4, CD38, CDKL2, CELSR3, CHGA, CLCN1, CXXC5, DHDH, DNM3, FAR1, FGF19, FUT1, GALC, HAPLN4, IRAK3, KCNA3, LRRC43, N4BP3, NPR1, OSR2, PIK3R5, PISD, PTPN18, SLC12A8, SPATA32, SYNGR3, TBX21, TM6SF1, VWA2, WIF1, ZC3HAV1L
Column: 13105_2024_1045_MOESM1_ESM.pdf-100-NFATC4

Genes (13): ATP4A, BNC1, CLCN1, HENMT1, HS6ST3, IKZF1, KCNH3, MBOAT2, MCF2L2, MTHFD2, NCR3LG1, PIK3R3, ZDBF2
Column: 13105_2024_1045_MOESM1_ESM.pdf-101-CCDC42B

Genes (28): AMN, CELF6, CELSR3, CHST2, EFNB2, IDUA, INA, INSM2, KCNA3, LRRC10B, MAFA, MCIDAS, MIXL1, MTHFD2, OVOL1, PIK3R3, PITX3, POPDC1, PRDM2, PYY, RNF135, SEPTIN9, SH3YL1, SNCA, TM6SF1, TRIL, TSC22D1, VASH2
Column: 13105_2024_1045_MOESM1_ESM.pdf-102-Gene_name

Paper: PMC11682006 (part 2 of 2)
